Paper: PMC11545548
Gene lists read by software from the paper's tables and supplementary files (Rummagene). Names were converted to human gene symbols, whatever the organism studied; row order is not kept.

Column: ijms-25-11342.nxml-Table_1-Gene_Name; ijms-25-11342.nxml-Table_2-Gene
Genes (6): SLC17A6, SLC17A7, SLC17A8, SLC1A2, SLC1A1, SLC1A3
